Paper: PMC11448268
Source: Rummagene, which extracts columns of genes from supplementary tables. Genes are given as human symbols even where the study used another organism, and not in the table's order.

Column: 12967_2024_5680_MOESM2_ESM.xlsx-Table_S2-Table_S2
Genes (1199): AARS1, AARS2, AASS, ABCA3, ABCA4, ABCB1, ABCB10, ABCB6, ABCB7, ABCC8, ABCD1, ABHD10, ACAA2, ACAD10, ACAD11, ACAD8, ACAD9, ACADL, ACADM, ACADS, ACADSB, ACADVL, ACAT1, ACE, ACO2, ACOT9, ACOX1, ACTA1, ACTA2, ACTN2, ADA, ADCK1, ADGRV1, ADH1C, ADIPOQ, AFG1L, AFG3L2, AGK, AGT, AGTR1, AGXT, AIFM1, AK2, AK3, AK4, AKAP1, AKT1, ALAS1, ALAS2, ALB, ALDH18A1, ALDH2, ALDH4A1, ALDH5A1, ALMS1, ALS2, AMACR, AMPD1, ANK2, ANK3, ANXA5, APAF1, APEX1, APOA1, APOB, APOE, APOO, APOOL, APP, APTX, AR, ARG2, ASL, ASS1, ATAD1, ATAD3A, ATAD3B, ATF2, ATG4D, ATM, ATP13A2, ATP1A1, ATP1A3, ATP2A2, ATP5F1A, ATP5F1B, ATP5F1C, ATP5F1D, ATP5F1E, ATP5IF1, ATP5MC2, ATP5MC3, ATP5MF, ATP5MG, ATP5MK, ATP5PB, ATP5PD, ATP5PF, ATP5PO, ATPAF1, ATPAF2, ATXN10, ATXN2, ATXN3, ATXN7, AUH, B2M, BAD, BAG3, BAK1, BAX, BBC3, BBS1, BCAP31, BCAT2, BCKDHA, BCKDHB, BCL2, BCL2L1, BCL2L11, BCS1L, BDNF, BECN1, BID, BIRC5, BMP1, BMP6, BNIP3, BNIP3L, BOLA1, BOLA2B, BOLA3, BRAF, BRCA1, BRCA2, BSND, C11orf65, C19orf12, C1QBP, C2orf69, C9orf72, CA5A, CACNA1A, CACNA1C, CACNA1D, CALM1, CARS2, CASP1, CASP2, CASP3, CASP8, CASP9, CASQ2, CAT, CAV1, CBS, CCDC47, CCL2, CCN2, CCNF, CD36, CD40LG, CDH23, CDK1, CDK5, CDK5RAP1, CDKN1A, CDKN2A, CEBPE, CEL, CEP290, CFAP410, CFAP92, CFH, CFTR, CHAT, CHCHD1, CHCHD10, CHCHD2, CHCHD3, CHCHD4, CHCHD6, CHCHD7, CHD7, CHEK2, CHKB, CHMP2B, CHRNA3, CISD1, CISD2, CKMT1A, CKMT1B, CKMT2, CLN3, CLPB, CLPP, CLPX, CLRN1, CLU, CNGB3, CNR1, COA1, COA3, COA4, COA5, COA6, COA7, COA8, COASY, COCH, COMT, COQ2, COQ3, COQ4, COQ5, COQ6, COQ7, COQ8A, COQ8B, COQ9, CORO1A, COX10, COX11, COX14, COX15, COX16, COX17, COX19, COX20, COX4I1, COX4I2, COX5A, COX5B, COX6A1, COX6A2, COX6B1, COX6C, COX7A1, COX7A2, COX7A2L, COX7B, COX7B2, COX7C, COX8A, COX8C, COXFA4, COXFA4L2, CPOX, CPS1, CPT1A, CPT2, CRAT, CRB1, CREB1, CREBBP, CRLS1, CRP, CRX, CS, CSF2RA, CSF2RB, CST3, CTNNB1, CTSD, CXCL8, CYB5B, CYB5R3, CYBB, CYC1, CYCS, CYP11A1, CYP11B1, CYP11B2, CYP24A1, CYP27A1, CYP27B1, CYP2E1, CYP3A4, DAP3, DARS2, DBT, DCTN1, DDHD1, DDX28, DECR1, DELE1, DES, DGUOK, DHFR2, DHODH, DHTKD1, DHX30, DIABLO, DIAPH1, DICER1, DLAT, DLD, DLST, DMAC2, DMD, DMPK, DNA2, DNAH8, DNAJA3, DNAJC15, DNAJC19, DNAJC30, DNM1L, DNMT1, DRD4, DSG2, DSP, DTYMK, DYNC1H1, EARS2, ECE1, ECHS1, ECI1, ECSIT, EDAR, EDN1, EGFR, EHHADH, EIF2AK3, ELAC2, ELP1, EMD, EME2, ENDOG, EPO, ERAL1, ERCC6, ERCC8, ERLIN2, ESR1, ESR2, ETFA, ETFB, ETFDH, ETHE1, F2, F3, FADD, FANCI, FARS2, FAS, FASLG, FASTK, FASTKD2, FASTKD5, FBN1, FBXL4, FDX1, FDX2, FDXR, FECH, FGF21, FGFR1, FH, FIG4, FIS1, FLAD1, FLNC, FMR1, FOXO3, FOXP3, FOXRED1, FTMT, FUS, FXN, G6PD, GAA, GABPA, GADD45GIP1, GAMT, GAPDH, GAREM2, GARS1, GATA1, GATB, GATC, GATD3, GATM, GBA1, GCDH, GCG, GCH1, GCK, GCSH, GDAP1, GDF15, GEMIN5, GFAP, GFER, GFM1, GFM2, GH1, GHRL, GJA1, GJB1, GJB2, GJB6, GLA, GLRX2, GLRX5, GLS, GLS2, GLUD1, GLUD2, GNAS, GNB1, GNB3, GNRH1, GOLPH3, GOT1, GOT2, GPAM, GPD1, GPD2, GPHN, GPT, GPT2, GPX1, GRN, GRPEL1, GRSF1, GSK3B, GSN, GSR, GTPBP3, GUCY2D, GUF1, HADH, HADHA, HADHB, HARS1, HARS2, HBB, HFE, HIBCH, HIF1A, HIGD1A, HIGD2A, HK1, HK2, HLA-DQB1, HLA-DRB1, HMGB1, HMGCL, HMGCR, HMGCS2, HMOX1, HNF1A, HNF1B, HNF4A, HNRNPA1, HNRNPA2B1, HNRNPU, HSCB, HSD17B10, HSD17B4, HSP90AA1, HSPA1A, HSPA4, HSPA5, HSPA8, HSPA9, HSPB1, HSPD1, HSPE1, HTRA2, HTT, IARS2, IBA57, ICAM1, IDH1, IDH2, IDH3A, IDH3B, IFIH1, IFNG, IGF1, IGF2, IL10, IL18, IL1B, IL2, IL4, IL6, IMMP1L, IMMP2L, IMMT, INS, IRS1, ISCA1, ISCA2, ISCU, ITM2B, IVD, IVNS1ABP, JAK2, JUN, KARS1, KAT14, KCNH2, KCNJ11, KCNJ5, KCNQ1, KIF1A, KIF5A, KIF5B, KNG1, LACTB, LARS1, LARS2, LBR, LDB3, LDHA, LDLR, LEP, LEPR, LETM1, LGALS3, LIAS, LIG3, LIPT1, LIPT2, LMNA, LMNB1, LONP1, LPL, LRPPRC, LRRK2, LYRM4, LYRM7, MAIP1, MALSU1, MAOA, MAOB, MAPK1, MAPK14, MAPK8, MAPT, MARCHF5, MARS2, MATR3, MAVS, MB, MCAT, MCCC1, MCCC2, MCEE, MCL1, MCU, MDH1, MDH2, MDM2, ME3, MECP2, MECR, METAP1D, METTL8, MFF, MFN1, MFN2, MGME1, MICOS10, MICOS13, MICU1, MICU2, MICU3, MIEF1, MIEF2, MILR1, MIPEP, MLYCD, MMAA, MMAB, MMP9, MMUT, MPC1, MPC2, MPO, MPV17, MPV17L, MPV17L2, MPZ, MRM1, MRM2, MRM3, MRPL11, MRPL12, MRPL13, MRPL14, MRPL15, MRPL18, MRPL19, MRPL2, MRPL21, MRPL22, MRPL23, MRPL24, MRPL28, MRPL3, MRPL33, MRPL37, MRPL38, MRPL39, MRPL4, MRPL40, MRPL43, MRPL44, MRPL45, MRPL46, MRPL47, MRPL48, MRPL49, MRPL50, MRPS10, MRPS11, MRPS14, MRPS15, MRPS16, MRPS17, MRPS18B, MRPS2, MRPS21, MRPS22, MRPS23, MRPS25, MRPS26, MRPS27, MRPS28, MRPS30, MRPS31, MRPS34, MRPS35, MRPS5, MRPS6, MRPS7, MRPS9, MSR1, MSS51, MSTO1, MT-ATP6, MT-ATP8, MT-CO1, MT-CO2, MT-CO3, MT-CYB, MT-ND1, MT-ND2, MT-ND3, MT-ND4, MT-ND4L, MT-ND5, MT-ND6, MTARC2, MTCH1, MTCH2, MTERF1, MTERF2, MTERF3, MTFMT, MTFP1, MTFR1, MTG1, MTHFR, MTIF2, MTIF3, MTLN, MTNAP1, MTO1, MTOR, MTPAP, MTRES1, MTRF1L, MTRFR, MTX1, MTX2, MUL1, MYBPC3, MYC, MYH6, MYH7, MYL2, MYO1H, MYO7A, MYOC, NADK2, NAGS, NAMPT, NARS1, NARS2, NAXE, NBAS, NCAPH2, NCOR1, NDUFA1, NDUFA10, NDUFA11, NDUFA12, NDUFA13, NDUFA2, NDUFA3, NDUFA5, NDUFA6, NDUFA7, NDUFA8, NDUFA9, NDUFAB1, NDUFAF1, NDUFAF2, NDUFAF3, NDUFAF4, NDUFAF5, NDUFAF6, NDUFAF7, NDUFAF8, NDUFB1, NDUFB10, NDUFB11, NDUFB2, NDUFB3, NDUFB4, NDUFB5, NDUFB6, NDUFB7, NDUFB8, NDUFB9, NDUFC1, NDUFC2, NDUFC2-KCTD14, NDUFS1, NDUFS2, NDUFS3, NDUFS4, NDUFS5, NDUFS6, NDUFS7, NDUFS8, NDUFV1, NDUFV2, NDUFV3, NEFL, NF1, NFASC, NFE2L2, NFKB1, NFS1, NFU1, NGF, NGLY1, NKX2-1, NLRP3, NLRX1, NME4, NNT, NOA1, NOS1, NOS2, NOS3, NOTCH3, NPC1, NPHP4, NPPA, NPPB, NPY, NR3C1, NR4A2, NRF1, NRL, NSUN3, NT5M, NTRK1, NTRK2, NUBPL, NUP62, OAT, OGDH, OGDHL, OGG1, OLR1, OMA1, OPA1, OPA3, OPN1LW, OPN1MW, OPTN, ORAI1, OSGEPL1, OTC, OTX2, OXA1L, OXCT1, PAM16, PANK2, PARG, PARK7, PARL, PARP1, PARS2, PC, PCCA, PCCB, PCDH15, PCK1, PCK2, PDCD1, PDE5A, PDHA1, PDHB, PDHX, PDK1, PDK2, PDK4, PDP1, PDSS1, PDSS2, PDZD9, PET100, PET117, PEX1, PEX10, PEX11B, PEX12, PEX13, PEX16, PEX19, PEX26, PEX3, PEX5, PEX6, PGAM5, PHB1, PHB2, PIF1, PIGY, PIK3CA, PINK1, PISD, PITRM1, PKD1, PLA2G4A, PLA2G6, PLD6, PMAIP1, PMM2, PMPCA, PMPCB, PNKD, PNPLA3, PNPLA8, PNPT1, POLG, POLG2, POLGARF, POLR1C, POLR3A, POLRMT, POMC, PON1, POU3F4, PPA2, PPARA, PPARG, PPARGC1A, PPARGC1B, PPIF, PPM1K, PPOX, PPP2R2B, PPRC1, PRDM16, PRDX3, PRDX5, PRELID1, PREPL, PRICKLE2, PRICKLE3, PRIMPOL, PRKAA1, PRKAA2, PRKACA, PRKAG2, PRKCA, PRKCD, PRKN, PRL, PRNP, PRODH, PROM1, PRORP, PSAP, PSEN1, PSEN2, PTCD1, PTCD2, PTCD3, PTEN, PTGS2, PTPMT1, PTRH2, PUS1, PYGM, PYURF, QRSL1, RAB33A, RAF1, RANBP2, RARS2, RBM20, RBP4, RCC1L, REEP1, RELA, REN, RET, RETN, RHOT1, RHOT2, RLBP1, RMND1, RNASEH1, RNASEH2C, ROMO1, RPE65, RPGR, RPGRIP1, RPS27A, RRM2B, RTN4IP1, RUNX1, RYR1, RYR2, S100B, SACS, SAMM50, SARDH, SARS2, SBDS, SCN11A, SCN1A, SCN2A, SCN4A, SCN5A, SCN9A, SCO1, SCO2, SDHA, SDHAF1, SDHAF2, SDHAF3, SDHAF4, SDHB, SDHC, SDHD, SELE, SELP, SERAC1, SERPINA1, SERPINE1, SETX, SFTPB, SFTPC, SFXN1, SFXN4, SHC1, SHMT2, SIGMAR1, SIL1, SIRT1, SIRT2, SIRT3, SIRT4, SIRT5, SIRT6, SLC12A2, SLC17A5, SLC19A2, SLC19A3, SLC22A5, SLC25A1, SLC25A10, SLC25A11, SLC25A12, SLC25A13, SLC25A14, SLC25A15, SLC25A17, SLC25A19, SLC25A2, SLC25A20, SLC25A21, SLC25A22, SLC25A24, SLC25A26, SLC25A27, SLC25A28, SLC25A29, SLC25A3, SLC25A31, SLC25A32, SLC25A33, SLC25A36, SLC25A37, SLC25A38, SLC25A39, SLC25A4, SLC25A41, SLC25A42, SLC25A46, SLC25A5, SLC25A51, SLC25A52, SLC25A53, SLC25A6, SLC26A4, SLC2A1, SLC30A10, SLC30A9, SLC33A1, SLC34A1, SLC39A14, SLC39A8, SLC52A2, SLC6A3, SLC6A4, SLC9A1, SLIRP, SNAPC4, SNCA, SOD1, SOD2, SOX10, SP2, SPART, SPAST, SPATA18, SPG11, SPG7, SPTBN2, SPTLC1, SQOR, SQSTM1, SRC, SSBP1, STAR, STAT1, STAT3, STIM1, STING1, STMP1, STOML2, STUB1, STXBP2, SUCLA2, SUCLG1, SUCLG2, SUPV3L1, SURF1, SYNE1, SYNJ2BP-COX16, TACO1, TAFAZZIN, TAMM41, TANGO2, TARDBP, TARS2, TBK1, TEFM, TERT, TFAM, TFB1M, TFB2M, TFRC, TG, TGFB1, TH, THBD, THG1L, TIMM10, TIMM10B, TIMM13, TIMM17A, TIMM21, TIMM22, TIMM23, TIMM23B, TIMM29, TIMM44, TIMM50, TIMM8A, TIMM8B, TIMM9, TIMMDC1, TK2, TKFC, TLR4, TMEM11, TMEM126A, TMEM126B, TMEM177, TMEM65, TMEM70, TNF, TNFRSF1A, TNFSF10, TNNI3, TNNI3K, TNNT2, TOMM20, TOMM22, TOMM40, TOMM40L, TOMM7, TOMM70, TOP1MT, TOP3A, TP53, TPI1, TPK1, TPM1, TRAF3, TRAF6, TRAK1, TRAP1, TRAPPC11, TRDN, TREX1, TRIT1, TRMT10C, TRMT2B, TRMT5, TRMT61B, TRMU, TRNT1, TRUB2, TSFM, TSPO, TTC19, TTN, TTR, TUBB1, TUBB6, TUFM, TUG1, TULP1, TWNK, TXN, TXN2, TXNRD2, TYMP, UBQLN2, UCHL1, UCN, UCP1, UCP2, UCP3, UNG, UQCC1, UQCC2, UQCC3, UQCR10, UQCRB, UQCRC1, UQCRC2, UQCRFS1, UQCRH, UQCRQ, USH1C, USH2A, USP30, VAPB, VARS1, VARS2, VCAM1, VCP, VDAC1, VDAC2, VDAC3, VEGFA, VIPAS39, VPS13C, VPS13D, VPS33B, VWF, WARS2, WDR37, WFS1, XDH, XIAP, XPNPEP3, XRCC2, XRCC4, YARS1, YARS2, YME1L1, ZFYVE26

Column: 12967_2024_5680_MOESM2_ESM.xlsx-Table_S3-Table_S3
Genes (1180): AARS1, AARS2, AASS, ABCA3, ABCA4, ABCB1, ABCB10, ABCB6, ABCB7, ABCC8, ABCD1, ABHD10, ACAA2, ACAD10, ACAD11, ACAD8, ACAD9, ACADL, ACADM, ACADS, ACADSB, ACADVL, ACAT1, ACE, ACO2, ACOT9, ACOX1, ACTA1, ACTA2, ACTN2, ADA, ADCK1, ADGRV1, ADH1C, ADIPOQ, AFG1L, AFG3L2, AGK, AGT, AGTR1, AGXT, AIFM1, AK2, AK3, AK4, AKAP1, AKT1, ALAS1, ALAS2, ALB, ALDH18A1, ALDH2, ALDH4A1, ALDH5A1, ALMS1, ALS2, AMACR, AMPD1, ANK2, ANK3, ANXA5, APAF1, APEX1, APOA1, APOB, APOE, APOO, APOOL, APP, APTX, AR, ARG2, ASL, ASS1, ATAD1, ATAD3A, ATAD3B, ATF2, ATG4D, ATM, ATP13A2, ATP1A1, ATP1A3, ATP2A2, ATP5F1A, ATP5F1B, ATP5F1C, ATP5F1D, ATP5F1E, ATP5IF1, ATP5MC2, ATP5MC3, ATP5MF, ATP5MG, ATP5MK, ATP5PB, ATP5PD, ATP5PF, ATP5PO, ATPAF1, ATPAF2, ATXN10, ATXN2, ATXN3, ATXN7, AUH, B2M, BAD, BAG3, BAK1, BAX, BBC3, BBS1, BCAP31, BCAT2, BCKDHA, BCKDHB, BCL2, BCL2L1, BCL2L11, BCS1L, BDNF, BECN1, BID, BIRC5, BMP1, BMP6, BNIP3, BNIP3L, BOLA1, BOLA2B, BOLA3, BRAF, BRCA1, BRCA2, BSND, C11orf65, C19orf12, C1QBP, C2orf69, C9orf72, CA5A, CACNA1A, CACNA1C, CACNA1D, CALM1, CARS2, CASP1, CASP2, CASP3, CASP8, CASP9, CASQ2, CAT, CAV1, CBS, CCDC47, CCL2, CCN2, CCNF, CD36, CD40LG, CDH23, CDK1, CDK5, CDK5RAP1, CDKN1A, CDKN2A, CEBPE, CEL, CEP290, CFAP410, CFAP92, CFH, CFTR, CHAT, CHCHD1, CHCHD10, CHCHD2, CHCHD3, CHCHD4, CHCHD6, CHCHD7, CHD7, CHEK2, CHKB, CHMP2B, CHRNA3, CISD1, CISD2, CKMT1A, CKMT1B, CKMT2, CLN3, CLPB, CLPP, CLPX, CLRN1, CLU, CNGB3, CNR1, COA1, COA3, COA4, COA5, COA6, COA7, COA8, COASY, COCH, COMT, COQ2, COQ3, COQ4, COQ5, COQ6, COQ7, COQ8A, COQ8B, COQ9, CORO1A, COX10, COX11, COX14, COX15, COX16, COX17, COX19, COX20, COX4I1, COX4I2, COX5A, COX5B, COX6A1, COX6A2, COX6B1, COX6C, COX7A1, COX7A2, COX7A2L, COX7B, COX7B2, COX7C, COX8A, COX8C, COXFA4, COXFA4L2, CPOX, CPS1, CPT1A, CPT2, CRAT, CRB1, CREB1, CREBBP, CRLS1, CRP, CRX, CS, CSF2RA, CSF2RB, CST3, CTNNB1, CTSD, CXCL8, CYB5B, CYB5R3, CYBB, CYC1, CYCS, CYP11A1, CYP11B1, CYP11B2, CYP24A1, CYP27A1, CYP27B1, CYP2E1, CYP3A4, DAP3, DARS2, DBT, DCTN1, DDHD1, DDX28, DECR1, DELE1, DES, DGUOK, DHFR2, DHODH, DHTKD1, DHX30, DIABLO, DIAPH1, DICER1, DLAT, DLD, DLST, DMAC2, DMD, DMPK, DNA2, DNAH8, DNAJA3, DNAJC15, DNAJC19, DNAJC30, DNM1L, DNMT1, DRD4, DSG2, DSP, DTYMK, DYNC1H1, EARS2, ECE1, ECHS1, ECI1, ECSIT, EDAR, EDN1, EGFR, EHHADH, EIF2AK3, ELAC2, ELP1, EMD, EME2, ENDOG, EPO, ERAL1, ERCC6, ERCC8, ERLIN2, ESR1, ESR2, ETFA, ETFB, ETFDH, ETHE1, F2, F3, FADD, FANCI, FARS2, FAS, FASLG, FASTK, FASTKD2, FASTKD5, FBN1, FBXL4, FDX1, FDX2, FDXR, FECH, FGF21, FGFR1, FH, FIG4, FIS1, FLAD1, FLNC, FMR1, FOXO3, FOXP3, FOXRED1, FTMT, FUS, FXN, G6PD, GAA, GABPA, GADD45GIP1, GAMT, GAPDH, GAREM2, GARS1, GATA1, GATB, GATC, GATD3, GATM, GBA1, GCDH, GCG, GCH1, GCK, GCSH, GDAP1, GDF15, GEMIN5, GFAP, GFER, GFM1, GFM2, GH1, GHRL, GJA1, GJB1, GJB2, GJB6, GLA, GLRX2, GLRX5, GLS, GLS2, GLUD1, GLUD2, GNAS, GNB1, GNB3, GNRH1, GOLPH3, GOT1, GOT2, GPAM, GPD1, GPD2, GPHN, GPT, GPT2, GPX1, GRN, GRPEL1, GRSF1, GSK3B, GSN, GSR, GTPBP3, GUCY2D, GUF1, HADH, HADHA, HADHB, HARS1, HARS2, HBB, HFE, HIBCH, HIF1A, HIGD1A, HIGD2A, HK1, HK2, HLA-DQB1, HLA-DRB1, HMGB1, HMGCL, HMGCR, HMGCS2, HMOX1, HNF1A, HNF1B, HNF4A, HNRNPA1, HNRNPA2B1, HNRNPU, HSCB, HSD17B10, HSD17B4, HSP90AA1, HSPA1A, HSPA4, HSPA5, HSPA8, HSPA9, HSPB1, HSPD1, HSPE1, HTRA2, HTT, IARS2, IBA57, ICAM1, IDH1, IDH2, IDH3A, IDH3B, IFIH1, IFNG, IGF1, IGF2, IL10, IL18, IL1B, IL2, IL4, IL6, IMMP1L, IMMP2L, IMMT, INS, IRS1, ISCA1, ISCA2, ISCU, ITM2B, IVD, IVNS1ABP, JAK2, JUN, KARS1, KAT14, KCNH2, KCNJ11, KCNJ5, KCNQ1, KIF1A, KIF5A, KIF5B, KNG1, LACTB, LARS1, LARS2, LBR, LDB3, LDHA, LDLR, LEP, LEPR, LETM1, LGALS3, LIAS, LIG3, LIPT1, LIPT2, LMNA, LMNB1, LONP1, LPL, LRPPRC, LRRK2, LYRM4, LYRM7, MAIP1, MALSU1, MAOA, MAOB, MAPK1, MAPK14, MAPK8, MAPT, MARCHF5, MARS2, MATR3, MAVS, MB, MCAT, MCCC1, MCCC2, MCEE, MCL1, MCU, MDH1, MDH2, MDM2, ME3, MECP2, MECR, METAP1D, METTL8, MFF, MFN1, MFN2, MGME1, MICOS10, MICOS13, MICU1, MICU2, MICU3, MIEF1, MIEF2, MILR1, MIPEP, MLYCD, MMAA, MMAB, MMP9, MMUT, MPC1, MPC2, MPO, MPV17, MPV17L, MPV17L2, MPZ, MRM1, MRM2, MRM3, MRPL11, MRPL12, MRPL13, MRPL14, MRPL15, MRPL18, MRPL19, MRPL2, MRPL21, MRPL22, MRPL23, MRPL24, MRPL28, MRPL3, MRPL33, MRPL37, MRPL38, MRPL39, MRPL4, MRPL40, MRPL43, MRPL44, MRPL45, MRPL46, MRPL47, MRPL48, MRPL49, MRPL50, MRPS10, MRPS11, MRPS14, MRPS15, MRPS16, MRPS17, MRPS18B, MRPS2, MRPS21, MRPS22, MRPS23, MRPS25, MRPS26, MRPS27, MRPS28, MRPS30, MRPS31, MRPS34, MRPS35, MRPS5, MRPS6, MRPS7, MRPS9, MSR1, MSS51, MSTO1, MTARC2, MTCH1, MTCH2, MTERF1, MTERF2, MTERF3, MTFMT, MTFP1, MTFR1, MTG1, MTHFR, MTIF2, MTIF3, MTLN, MTO1, MTOR, MTPAP, MTRES1, MTRF1L, MTRFR, MTX1, MTX2, MUL1, MYBPC3, MYC, MYH6, MYH7, MYL2, MYO1H, MYO7A, MYOC, NADK2, NAGS, NAMPT, NARS1, NARS2, NAXE, NBAS, NCAPH2, NCOR1, NDUFA1, NDUFA10, NDUFA11, NDUFA12, NDUFA13, NDUFA2, NDUFA3, NDUFA5, NDUFA6, NDUFA7, NDUFA8, NDUFA9, NDUFAB1, NDUFAF1, NDUFAF2, NDUFAF3, NDUFAF4, NDUFAF5, NDUFAF6, NDUFAF7, NDUFAF8, NDUFB1, NDUFB10, NDUFB11, NDUFB2, NDUFB3, NDUFB4, NDUFB5, NDUFB6, NDUFB7, NDUFB8, NDUFB9, NDUFC1, NDUFC2, NDUFS1, NDUFS2, NDUFS3, NDUFS4, NDUFS5, NDUFS6, NDUFS7, NDUFS8, NDUFV1, NDUFV2, NDUFV3, NEFL, NF1, NFASC, NFE2L2, NFKB1, NFS1, NFU1, NGF, NGLY1, NKX2-1, NLRP3, NLRX1, NME4, NNT, NOA1, NOS1, NOS2, NOS3, NOTCH3, NPC1, NPHP4, NPPA, NPPB, NPY, NR3C1, NR4A2, NRF1, NRL, NSUN3, NT5M, NTRK1, NTRK2, NUBPL, NUP62, OAT, OGDH, OGDHL, OGG1, OLR1, OMA1, OPA1, OPA3, OPN1LW, OPN1MW, OPTN, ORAI1, OSGEPL1, OTC, OTX2, OXA1L, OXCT1, PAM16, PANK2, PARG, PARK7, PARL, PARP1, PARS2, PC, PCCA, PCCB, PCDH15, PCK1, PCK2, PDCD1, PDE5A, PDHA1, PDHB, PDHX, PDK1, PDK2, PDK4, PDP1, PDSS1, PDSS2, PDZD9, PET100, PET117, PEX1, PEX10, PEX11B, PEX12, PEX13, PEX16, PEX19, PEX26, PEX3, PEX5, PEX6, PGAM5, PHB1, PHB2, PIF1, PIGY, PIK3CA, PINK1, PISD, PITRM1, PKD1, PLA2G4A, PLA2G6, PLD6, PMAIP1, PMM2, PMPCA, PMPCB, PNKD, PNPLA3, PNPLA8, PNPT1, POLG, POLG2, POLR1C, POLR3A, POLRMT, POMC, PON1, POU3F4, PPA2, PPARA, PPARG, PPARGC1A, PPARGC1B, PPIF, PPM1K, PPOX, PPP2R2B, PPRC1, PRDM16, PRDX3, PRDX5, PRELID1, PREPL, PRICKLE2, PRICKLE3, PRIMPOL, PRKAA1, PRKAA2, PRKACA, PRKAG2, PRKCA, PRKCD, PRKN, PRL, PRNP, PRODH, PROM1, PRORP, PSAP, PSEN1, PSEN2, PTCD1, PTCD2, PTCD3, PTEN, PTGS2, PTPMT1, PTRH2, PUS1, PYGM, QRSL1, RAB33A, RAF1, RANBP2, RARS2, RBM20, RBP4, RCC1L, REEP1, RELA, REN, RET, RETN, RHOT1, RHOT2, RLBP1, RMND1, RNASEH1, RNASEH2C, ROMO1, RPE65, RPGR, RPGRIP1, RPS27A, RRM2B, RTN4IP1, RUNX1, RYR1, RYR2, S100B, SACS, SAMM50, SARDH, SARS2, SBDS, SCN11A, SCN1A, SCN2A, SCN4A, SCN5A, SCN9A, SCO1, SCO2, SDHA, SDHAF1, SDHAF2, SDHAF3, SDHAF4, SDHB, SDHC, SDHD, SELE, SELP, SERAC1, SERPINA1, SERPINE1, SETX, SFTPB, SFTPC, SFXN1, SFXN4, SHC1, SHMT2, SIGMAR1, SIL1, SIRT1, SIRT2, SIRT3, SIRT4, SIRT5, SIRT6, SLC12A2, SLC17A5, SLC19A2, SLC19A3, SLC22A5, SLC25A1, SLC25A10, SLC25A11, SLC25A12, SLC25A13, SLC25A14, SLC25A15, SLC25A17, SLC25A19, SLC25A2, SLC25A20, SLC25A21, SLC25A22, SLC25A24, SLC25A26, SLC25A27, SLC25A28, SLC25A29, SLC25A3, SLC25A31, SLC25A32, SLC25A33, SLC25A36, SLC25A37, SLC25A38, SLC25A39, SLC25A4, SLC25A41, SLC25A42, SLC25A46, SLC25A5, SLC25A51, SLC25A52, SLC25A53, SLC25A6, SLC26A4, SLC2A1, SLC30A10, SLC30A9, SLC33A1, SLC34A1, SLC39A14, SLC39A8, SLC52A2, SLC6A3, SLC6A4, SLC9A1, SLIRP, SNAPC4, SNCA, SOD1, SOD2, SOX10, SP2, SPART, SPAST, SPATA18, SPG11, SPG7, SPTBN2, SPTLC1, SQOR, SQSTM1, SRC, SSBP1, STAR, STAT1, STAT3, STIM1, STING1, STMP1, STOML2, STUB1, STXBP2, SUCLA2, SUCLG1, SUCLG2, SUPV3L1, SURF1, SYNE1, TACO1, TAFAZZIN, TAMM41, TANGO2, TARDBP, TARS2, TBK1, TEFM, TERT, TFAM, TFB1M, TFB2M, TFRC, TG, TGFB1, TH, THBD, THG1L, TIMM10, TIMM10B, TIMM13, TIMM17A, TIMM21, TIMM22, TIMM23B, TIMM29, TIMM44, TIMM50, TIMM8A, TIMM8B, TIMM9, TIMMDC1, TK2, TKFC, TLR4, TMEM11, TMEM126A, TMEM126B, TMEM177, TMEM65, TMEM70, TNF, TNFRSF1A, TNFSF10, TNNI3, TNNI3K, TNNT2, TOMM20, TOMM22, TOMM40, TOMM40L, TOMM7, TOMM70, TOP1MT, TOP3A, TP53, TPI1, TPK1, TPM1, TRAF3, TRAF6, TRAK1, TRAP1, TRAPPC11, TRDN, TREX1, TRIT1, TRMT10C, TRMT2B, TRMT5, TRMT61B, TRMU, TRNT1, TRUB2, TSFM, TSPO, TTC19, TTN, TTR, TUBB1, TUBB6, TUFM, TUG1, TULP1, TWNK, TXN, TXN2, TXNRD2, TYMP, UBQLN2, UCHL1, UCN, UCP1, UCP2, UCP3, UNG, UQCC1, UQCC2, UQCC3, UQCR10, UQCRB, UQCRC1, UQCRC2, UQCRFS1, UQCRH, UQCRQ, USH1C, USH2A, USP30, VAPB, VARS1, VARS2, VCAM1, VCP, VDAC1, VDAC2, VDAC3, VEGFA, VIPAS39, VPS13C, VPS13D, VPS33B, VWF, WARS2, WDR37, WFS1, XDH, XIAP, XPNPEP3, XRCC2, XRCC4, YARS1, YARS2, YME1L1, ZFYVE26

Column: 12967_2024_5680_MOESM2_ESM.xlsx-Table_S5-Table_S5; 12967_2024_5680_MOESM2_ESM.xlsx-Table_S5-Unnamed_2
Genes (14): ACE, BAX, BCAT2, BECN1, GNAS, GRN, HSPA4, NCOR1, NDUFS8, SIRT3, SLC25A24, SPG7, TBK1, TTC19

Column: 12967_2024_5680_MOESM2_ESM.xlsx-Table_S7-Unnamed_4; 12967_2024_5680_MOESM2_ESM.xlsx-Table_S7-Unnamed_6
Genes (7): BAX, BCAT2, GNAS, GRN, NDUFS8, SPG7, TBK1

Column: 12967_2024_5680_MOESM2_ESM.xlsx-Table_S9-Unnamed_2
Genes (67): ACE, ACTN2, ANK2, ATP5MF, ATPAF2, AUH, BID, BMP1, BRCA1, BRCA2, CASP9, CLU, COASY, COX6B1, CST3, CYB5R3, DLST, DTYMK, ECE1, ERCC8, ETFDH, GATB, GRN, HARS1, ISCA2, LDLR, MAPT, MIPEP, MMAB, MRPL39, MRPS14, MRPS17, MRPS27, MRPS31, MRPS5, NCOR1, NDUFAF1, NDUFAF6, NDUFAF7, NDUFV1, NF1, PARL, PDHB, PIF1, POLG, PRNP, PTCD2, PTPMT1, RHOT2, RNASEH2C, SLC25A15, SLC25A37, SLC25A39, SLC25A4, SLC25A52, SPG7, STAT1, TERT, TG, TH, TIMM23B, TIMM50, TLR4, TMEM177, UCHL1, VPS13C, WDR37

Column: 12967_2024_5680_MOESM2_ESM.xlsx-Table_S11-Unnamed_6
Genes (31): ACE, ACTN2, ATPAF2, BRCA1, CASP9, CLU, COASY, COX6B1, DTYMK, ECE1, ERCC8, GRN, ISCA2, LDLR, MAPT, NCOR1, NDUFAF1, NDUFAF7, NDUFV1, PIF1, PTPMT1, RHOT2, RNASEH2C, SLC25A39, SLC25A52, SPG7, TERT, TG, TH, TIMM50, TMEM177

Column: 12967_2024_5680_MOESM2_ESM.xlsx-Table_S13-Unnamed_5
Genes (71): ADA, ARTN, AXIN1, CCL11, CCL13, CCL19, CCL2, CCL20, CCL23, CCL25, CCL28, CCL4, CCL7, CCL8, CD244, CD274, CD40, CD5, CD6, CDCP1, CSF1, CST5, CX3CL1, CXCL1, CXCL10, CXCL11, CXCL5, CXCL6, CXCL9, DNER, FGF19, HGF, IFNG, IL10, IL10RA, IL10RB, IL12B, IL13, IL17A, IL17C, IL18, IL2, IL20RA, IL22RA1, IL2RB, IL4, IL5, IL6, IL7, KITLG, LIF, LIFR, LTA, MMP10, NGF, NRTN, NTF3, OSM, S100A12, SIRT2, SLAMF1, SULT1A1, TGFA, TNF, TNFRSF11B, TNFRSF9, TNFSF10, TNFSF11, TNFSF12, TNFSF14, TSLP

Column: 12967_2024_5680_MOESM2_ESM.xlsx-Table_S13-Unnamed_6
Genes (91): ADA, ARTN, AXIN1, CASP8, CCL11, CCL13, CCL19, CCL2, CCL20, CCL23, CCL25, CCL28, CCL3, CCL4, CCL7, CCL8, CD244, CD274, CD40, CD5, CD6, CDCP1, CSF1, CST5, CX3CL1, CXCL1, CXCL10, CXCL11, CXCL5, CXCL6, CXCL8, CXCL9, DNER, EIF4EBP1, FGF19, FGF21, FGF23, FGF5, FLT3LG, GDNF, HGF, IFNG, IL10, IL10RA, IL10RB, IL12B, IL13, IL15RA, IL17A, IL17C, IL18, IL18R1, IL1A, IL2, IL20, IL20RA, IL22RA1, IL24, IL2RB, IL33, IL4, IL5, IL6, IL7, KITLG, LIF, LIFR, LTA, MMP1, MMP10, NGF, NRTN, NTF3, OSM, PLAU, S100A12, SIRT2, SLAMF1, STAMBP, SULT1A1, TGFA, TGFB1, TNF, TNFRSF11B, TNFRSF9, TNFSF10, TNFSF11, TNFSF12, TNFSF14, TSLP, VEGFA

Column: 12967_2024_5680_MOESM2_ESM.xlsx-Table_S14-Unnamed_6
Genes (6): ACE, DTYMK, LDLR, PTPMT1, RNASEH2C, SLC25A39
